Source: Rummagene, which extracts columns of genes from supplementary tables. Genes are given as human symbols even where the study used another organism, and not in the table's order.

Genes (7): KDM6A, KDM6B, NANOG, PAX6, POU5F1, SOX1, SOX2
Column: 41467_2019_14028_MOESM4_ESM.xlsx-Figure_1c-Unnamed_0

Genes (6): FABP7, NES, PAX6, SOX1, SOX2, VIM
Column: 41467_2019_14028_MOESM4_ESM.xlsx-Figure_2d-Unnamed_0

Genes (13): DLX1, DLX2, GFAP, KDM6A, KDM6B, MAP2, NES, PAX6, RBFOX3, SLC31A1, SOX1, SOX2, TUBB3
Column: 41467_2019_14028_MOESM4_ESM.xlsx-Figure_3e-Unnamed_0

Genes (5): FAS, IFI27, ROCK1, ROCK2, TP53
Column: 41467_2019_14028_MOESM4_ESM.xlsx-Supplemenary_Figure_2c-Unnamed_0

Paper: PMC6971254
